Paper: PMC9040721
Source: Rummagene, which extracts columns of genes from supplementary tables. Genes are given as human symbols even where the study used another organism, and not in the table's order.

Column: mbio.00076-22-st001.xlsx-Sheet1-Table_S1A; mbio.00076-22-st001.xlsx-Sheet1-Table_S1B
Genes (82): ERBB2, NEURL1, STIL, DLL3, HEY1, NOTCH3, AXIN1, CCN4, HES1, SNW1, MAML1, NOTCH1, SHH, MFNG, PTCRA, CCND1, RUNX1, ZIC2, NR4A2, SUFU, WNT11, NOTCH4, CCNE1, PPARG, GLI1, DLL4, CHUK, KRT1, IFNG, LFNG, FOS, LRP5, CTNNB1, DLL1, CD44, CFLAR, HEYL, NFKB2, MAML2, CDKN1A, FZD2, JAG1, MMP7, NUMB, HEY2, HDAC1, SEL1L, NOTCH2, FOSL1, JAG2, RBPJL, POFUT1, NFKB1, ADAM10, ADAM17, HES5, LMO2, IL17B, VEGFD, TLE1, SMO, IL2RA, EP300, PSENEN, SH2D1A, DTX1, HOXB4, STAT6, NCOR2, FZD7, CBL, PSEN2, ID1, GSK3B, FZD4, TLE5, RFNG, PSEN1, FZD3, NCSTN, PAX5, HR
